Paper: PMC9433396
Source: Rummagene, which extracts columns of genes from supplementary tables. Genes are given as human symbols even where the study used another organism, and not in the table's order.

Column: 41467_2022_Article_32839.nxml--Sites
Caption: LMW DOC changed only marginally during drought (p < 0.05 for 9 out of **1**)  The regression coefficient of drought and post-drought responses of DOC, LMW DOC, C/N ratio, and SUVA254 in the sub-catchments used in this studyDOCC1C2C4C5C6C7C9C10C12C13C14C15C16
Genes (9): C9, C2, C12orf57, PLAC8, C4A, C5, C6, SUPT20H, C7
